Paper: PMC11056698
Source: Rummagene, which extracts columns of genes from supplementary tables. Genes are given as human symbols even where the study used another organism, and not in the table's order.

Column: CPR-57-e13591-s004.pdf-5-GRINA
Genes (27): MMP9, SLPI, CLEC4D, FXYD5, YPEL3, STK17B, S100A11, MAP1LC3B, CEBPB, CTSD, SELPLG, CXCL2, S100A6, HACD4, PRR13, ANXA2, CLEC4E, JUNB, TMCC1, FPR1, IL1B, MXD1, BTG1, CXCR2, MMP8, IFITM1, SLC16A3

Column: CPR-57-e13591-s004.pdf-5-PRDX1
Genes (20): LTF, STXBP4, PRTN3, ELANE, CD93, HEXA, CAMP, NCF4, NCF1, FUT4, CYBB, MPO, SCAMP1, SLC11A2, CYBA, PRSS57, CTSG, CR1L, CD63, CTSC

Column: CPR-57-e13591-s006.xlsx-Sheet1-Table_S2_Gene_lists_used_to_score_analysis_features
Genes (8): PRDX1, CTSG, PRSS57, HEXA, PRTN3, MPO, CTSC, ELANE

Column: CPR-57-e13591-s006.xlsx-Sheet1-Unnamed_1
Genes (7): LTF, NCF1, LCN2, NCF4, CAMP, CYBA, CYBB

Column: CPR-57-e13591-s006.xlsx-Sheet1-Unnamed_2
Genes (18): CEACAM1, MMP9, SLC11A1, ITGAM, FUT4, SLC11A2, CD93, MMP8, STXBP4, MME, MMP25, CR1L, FPR1, VAMP2, CD63, CR2, SCAMP1, CYBB

Column: CPR-57-e13591-s006.xlsx-Sheet1-Unnamed_3
Genes (43): JUNB, S100A6, CXCR2, CCR1, SLPI, CXCL2, GDA, SLC16A3, MMP8, ARG2, S100A11, CTSD, CD300LD, SLC7A11, MSRB1, MMP9, SELPLG, RDH12, MXD1, YPEL3, HACD4, IFITM1, TIMP2, FTH1, CEBPB, PRR13, CLEC4E, STK17B, FTL, DUSP1, BTG1, IL1B, JAML, SAT1, FPR1, IL36G, FXYD5, TMCC1, GRINA, CLEC4D, MAP1LC3B, ANXA2, ASPRV1

Column: CPR-57-e13591-s006.xlsx-Sheet1-Unnamed_4
Genes (33): NIT2, CLEC12A, PYCARD, CDK13, S100A12, KCMF1, FGR, ADA2, BRI3, PLD1, CD58, CD177, STING1, A1BG, GNS, DDOST, RAP1B, HUWE1, ANXA3, RAB18, CALML5, TLR2, SLC15A4, SLC27A2, CTSB, RAP2B, ROCK1, PLAC8, APRT, PSMD11, PDAP1, CCL5, AGL

Column: CPR-57-e13591-s006.xlsx-Sheet1-Unnamed_5
Genes (10): ITGAX, ICAM1, CD47, CXCR2, TLR4, CXCR4, CD24, ITGAM, SELL, ITGA4

Column: CPR-57-e13591-s006.xlsx-Sheet1-Unnamed_6
Genes (44): YWHAQ, NACC2, PRDM11, FGD4, LGALS16, MCL1, HRG, WWOX, NUPR1, IL12A, CD274, GZMA, DIABLO, TNFSF15, BCL2L1, YWHAE, IL12B, RPL26, LATS2, CCL5, TLR3, BAX, ENDOG, UNC5C, IFT57, PPID, NDUFA13, PRMT2, PLCG1, SUDS3, PRKDC, TNFRSF12A, BTG1, CCL2, USP17L24, CAV1, HPGD, SOD2, ARHGEF12, PYCARD, CASP1, EIF2AK3, CDK19, HDAC4

Column: CPR-57-e13591-s006.xlsx-Sheet1-Unnamed_7
Genes (56): CSF3R, CXCL1, CCL11, CKLF, CCL20, CCL13, CCL3L1, EDN3, CXCR1, CCL17, CCL7, CCL21, CXADR, EDN2, CCL23, CCL22, CXCL2, EDN1, CXCL3, C5AR1, CXCL9, CX3CL1, CCL5, CCL14, CD300H, BSG, CXCL5, DNM1L, C1QBP, DAPK2, CCL15, DPEP1, CCL1, CCL3, CCR7, CD74, DPP4, CXCL8, CCL4L1, CCL24, CCL8, CCL26, CCL19, CXCL6, C3AR1, CCL25, CCL16, CXCR2, C5AR2, CCL4, CXCL13, CCL2, CXCL10, CCL18, CXCL11, CAMK1D

Column: CPR-57-e13591-s006.xlsx-Sheet1-Unnamed_8
Genes (20): MAP3K8, CYBB, KLF2, CDK4, GLA, CCL4, PRPF31, MAP4K5, CDK6, MPO, H3-5, SEMA7A, C3AR1, TNF, CXCL8, PADI4, IL1B, IL18RAP, ANXA1, JUNB

Column: CPR-57-e13591-s006.xlsx-Sheet1-Unnamed_9
Genes (22): RSAD2, IRF6, CCL4, CCL4L2, NFE2L2, CREM, CCL3, LGALS3, SPP1, PTMA, MX1, S100A10, CCL3L1, IRF1, BHLHE40, CXCL8, STAT2, CD274, STAT1, MAFG, YBX1, DYNLL1

Column: CPR-57-e13591-s006.xlsx-Sheet1-Unnamed_10
Genes (17): MMP9, MSRB1, LCN2, CYBB, MMP8, BASP1, CLEC4D, SAMSN1, S100A9, IL1R2, RETN, S100P, S100A8, S100A11, CLEC4E, MXD1, CSF3R

Column: CPR-57-e13591-s006.xlsx-Sheet1-Unnamed_11
Genes (15): CXCL11, CXCL9, IL6, CCR7, IDO1, CD40, IRF1, CD86, CD80, CCL5, IL1B, CXCL10, IRF5, KYNU, IL1A

Column: CPR-57-e13591-s006.xlsx-Sheet1-Unnamed_12
Genes (42): TGFB2, CLEC7A, TGFB3, TNFSF8, CCL13, CCL24, MMP9, IL4R, CCL22, LYVE1, VTCN1, MMP14, IRF4, CTSA, CSF1R, CCL18, FN1, CD276, MMP19, IL10, CD274, CD200R1, FCER2, CCL20, CTSD, PDCD1LG2, MARCO, MSR1, CCL4, VEGFA, VEGFB, VEGFC, FASLG, CD163, TGFB1, TNFSF12, EGF, CTSB, MRC1, CCL17, ARG1, VEGFD

Column: CPR-57-e13591-s006.xlsx-Sheet1-Unnamed_13
Genes (9): LGALS2, S100A8, S100A9, AHNAK, MXD1, SAMSN1, S100A12, CD33, S100P

Column: CPR-57-e13591-s006.xlsx-Sheet1-Unnamed_14
Genes (25): EOMES, CD47, CCR7, TNFRSF4, CD40LG, CD27, LAG3, IFNG, LAMP1, BTLA, TNFRSF9, CD8A, GNLY, TNFRSF18, CD8B, CD3E, PRF1, GZMB, CTLA4, GZMA, CD69, ICOS, HLA-DRA, FASLG, IL2RA

Column: CPR-57-e13591-s006.xlsx-Sheet1-Unnamed_15
Genes (21): IL15, IFI6, TENT5C, RIGI, APOBEC3G, IFNA1, IFIH1, IRF1, OASL, NAMPT, IFITM3, IFI44L, LY6E, IFITM2, MCOLN2, ADAR, TREX1, ISG15, MX1, TLR3, RTP4

Column: CPR-57-e13591-s006.xlsx-Sheet1-Unnamed_16
Genes (8): CD244, LAYN, CTLA4, HAVCR2, CD160, LAG3, PDCD1, TIGIT

Column: CPR-57-e13591-s006.xlsx-Sheet1-Unnamed_17
Genes (146): RPL5, RPS24, H3C13, RPL23, RPS17, H1-1, H2AC15, H2AC25, RPS3A, UBA52, FAU, RPS4X, H3C10, H4C9, RPL19, H4C12, H2BC26, H1-3, H4C13, H2AC18, H2AC16, RPL18A, RPS23, H2AC12, RPS20, RPL23A, H2AC20, H2BC18, H2AC13, RPL34, H4C16, H2BC15, RPS15, H1-2, H1-5, RPS5, H2AC21, H2AC11, RPS8, H3-4, H2BC9, RPL7A, RPLP2, RPL35, H1-6, RPL15, H4C11, H3C8, RPS6, RPL36A, RPS4Y1, RPL32, RPS25, H3C3, H3C12, RPS28, RPL39, RPL13, H4C2, RPS21, H2AC8, RPL21, H2BC5, H2AC17, RPL3, RPL27, RPL4, RPL13A, H3C14, H2BC21, RPL22, RPL17, H3C1, RPL12, RPL31, H4C6, H2BC11, H2BC3, RPS7, H3C2, H4C8, RPS11, RPL41, RPS3, H3C7, RPL26, RPS18, H2AC6, H4C4, RPS13, H2AC4, RPL8, RPL29, RPL35A, H1-4, H2BC17, RPL37, RPL27A, H3-7, RPS16, RPL36, RPL6, RPLP0, H2AC19, RPSA, H2AC14, RPS9, RPS26, H3C15, H2BC13, RPS29, RPL10A, RPL24, H4C14, RPLP1, H2BC1, H4C5, H2AC7, RPL18, RPL38, RPL28, H4C3, RPS2, RPS12, RPL7, RPS27, RPS10, RPL11, RPS15A, RPL37A, RPL9, H2BC14, H3C4, RPS14, RPL14, H3C6, H4C7, H2BC12, H2AC1, H4C15, RPS27A, H4C1, RPL30, H3C11, RPS19, RPL10

Column: CPR-57-e13591-s007.xlsx-Erythroblast-marker_genes_of_Erythroblast
Genes (48): S100A8, PRDX2, GREM1, SEC62, FBXO7, ALAS2, MMP8, S100A12, TMCC2, AHSP, SLC25A37, CA2, UROD, PGLYRP1, BLVRB, SLC25A39, HBM, GYPC, DEFA1, SLC4A1, HBB, HBA1, TUBA1B, S100A9, HBD, SNCA, SELENBP1, SMIM1, HMGB2, IL1R2, RHAG, ANK1, GYPB, DEFA1B, DEFA3, HEMGN, CA1, SLC2A1, HMBS, CAMP, BSG, KLF1, APEX2, GYPA, MMP9, HBA2, UBB, LCN2

Column: CPR-57-e13591-s007.xlsx-Neutrophil_DEFA-marker_genes_of_Neutrophil_DEFA
Genes (605): OSBPL1A, AGL, AMPD3, FOXM1, LRR1, HYAL3, SEC63, XPO1, CCNA2, TKT, ERG, MYO9B, GPSM2, CDC6, ATP2B4, APAF1, SLC71A2, STBD1, TTC3, EAF2, ANKS1B, ERLIN1, PLD1, MYBL2, CAPN3, CEACAM1, MAD2L1, IL18, NCBP3, NIT2, RAB32, LIN7A, COL9A3, ATP11B, POLE, CHIT1, CPNE2, LRG1, E2F8, CDCA4, PRTN3, CENPS, BIRC5, RCOR1, PKMYT1, DNAJC13, EGR1, RNASEH2A, TCEAL3, DDB2, RGCC, MYB, PRRG4, CEBPE, LNPK, GPD2, TTK, CIT, ZDHHC12, WEE1, FAR2, LNPEP, TSPAN2, NRM, ASAP1, CEP55, SLC39A8, RAB3IP, ZNF121, IRF2BP2, CLSPN, CBX5, IL1R1, ATPSCKMT, ASF1B, KIFC1, KIF14, KANSL3, TPP1, NUCB2, DMC1, GALNT14, BRCA2, MCM2, UGCG, MCM6, ZWINT, CLIP1, MCM7, SKA2, SLC44A1, STMN1, ATP8A1, VSTM1, SLC28A3, NSD2, PCNA, ZDHHC19, MAPK14, DEFA4, DTYMK, YEATS4, TMEM170B, E2F2, FAM47E-STBD1, TOP2A, UBE2C, SYNGR1, CDCA7L, SLC75A1, TFDP1, ECT2, CAND1, BASP1, RFLNB, GYS1, ALDH3B1, CORO2A, SLK, ADISSP, KNTC1, MGST1, NCAPH, FEN1, ENOSF1, GCA, DHFR, TESMIN, STT3B, LGALS12, MBOAT2, MAFG, S100P, ATAD2, DEK, CASP2, SUCNR1, LPCAT2, MOCS1, FRMD3, CRACR2B, DSN1, AP3S1, SPTAN1, ANLN, NUSAP1, RRAGD, RAB13, SLFN13, NECTIN1, ALAS1, AURKB, H2AZ2, CAMP, GGH, LRRK1, PDZD8, EMX2, RAB44, CCDC14, EZH2, CSNK1A1L, SPINK8, CEACAM3, CENPF, BEX1, NUDT3, SRPK1, HIRIP3, SREBF2, CDKN2C, TUBB, MND1, HNRNPAB, SMC2, CDCA5, AGPS, PRKAA1, SORT1, C21orf58, CDT1, RNF24, HDGF, CCDC88B, RAD51D, EGLN1, RETN, MSRB3, CENPU, TRIM28, BAZ2B, BPI, PSMG1, PRDX5, APMAP, RFC5, SMC4, NCAPG2, JDP2, NEMP1, CYSTM1, TUBA1B, NCAPD2, ZKSCAN1, PDS5A, DYNLT5, GPR160, PGP, ORAI3, TRMT5, IFT57, TACSTD2, ARG1, MGLL, ENTPD7, FSTL3, CDCA3, ICA1, GAPDH, ANKRD33B, CLTCL1, ARHGAP19, CSGALNACT1, GPI, NBPF1, PHYKPL, CYP4F3, AHCY, SLC7A5, CPAP, SLC15A4, BDH1, SOS2, MLEC, CST7, H6PD, SMIM3, RLIG1, PKP2, H1-0, SLC22A15, KIF2C, SLC1A4, DEFA5, NCF4, SPC25, KMT5A, SMIM10, ADIPOR2, CENPK, STXBP5, EXOSC9, COL17A1, FBXO9, MARCKS, H2AX, SLC40A1, BAZ1A, FGFR1, APP, CTSG, SPNS3, CD59, DHCR7, TRIM59, RPE, POLR2B, XRN1, TCF19, BAP1, PGM1, CLEC11A, DOP1B, WDFY1, H2AZ1, CHSY1, LCN2, GOLGA8N, HMGB2, CTBP2, ORC1, GGTA1, H1-10, ELOVL3, IPO5, MKI67, DNAJC5, RNF207, PKP4, SPAG5, SPTBN1, CHD7, OLFM4, COL6A3, TBC1D2B, YWHAH, DLGAP5, BRI3BP, PCOLCE2, SHCBP1, BUB1B, NUP205, PLAU, ALYREF, RRM2, TYMS, ESYT2, FANCD2, CDKN3, IGFBP7, ICMT, CABIN1, LYST, HMGB3, MCM3, CANX, RALGAPA2, GFI1, SYK, CDC45, KIF11, FEM1A, ALOX5AP, NSUN5, KLF5, CDADC1, PRSS57, CLEC5A, HMGN1, VPS8, TTC14, SLC2A4, RGL4, ATP23, LMNB1, ARFGEF1, PDE4D, FAM149B1, CCDC34, SUZ12, EDEM1, TEX2, KBTBD11, PSTPIP2, PRRT4, TOP2B, CD63, CDK2AP1, RAB11FIP2, CLCC1, RAD51C, HMGN2, SCYL2, IRS2, SMIM24, CD24, PFKFB3, CYBRD1, TMEM106C, SPN, NCAPG, CEACAM8, MSRB1, ARMH1, BRCA1, SUCO, CDK2, HP1BP3, ELANE, CEACAM6, MYO18A, NHLRC2, BCL2L11, SVIL, GMNN, AIG1, FAM111A, PXMP2, BRIP1, S100A8, MCM5, MLC1, FBXO5, SLC39A11, SLC22A16, SVIP, TBC1D15, TUG1, TIMELESS, CNOT6, USP22, DIS3L, GRK2, CENPH, NAA80, AGO4, TK1, TMEM92, RAB5B, MAFF, SYNJ2, PIWIL4, TFDP2, DOC2B, SNRNP200, SPART, MAT2A, ACTN1, RAB27A, STK26, RBM12, NUF2, TCN1, CPNE3, GFOD1, FANCE, DAZAP1, FANCI, SLC15A2, CTDSPL, ORC6, PTBP1, NCOA7, ANXA3, CKS1B, KIF1B, BLM, SERF1A, ARHGAP11A, CCNE2, CAPRIN1, SLC27A2, RNF144A, ABHD2, CKAP2, PTPN22, FES, THSD8, CAT, QSOX1, ZNF423, MCM4, SLC35H1, ZDHHC13, USP1, SMC1A, IFRD2, TFRC, UHRF1, CITED4, TPX2, DNAH10, TM7SF3, PAXBP1, INTS8, CCNB2, CBX4, MPO, NCAPD3, APPL1, GSN, ADGRG3, SLC12A2, HIF1A, HIPK1, ANTXR2, RNASE2, PIGK, LIG1, RNASE3, SLC18A2, DYSF, TENT5A, NHLRC3, ATAD5, TTC7B, INHBA, DTL, MAPKAPK2, TGFBRAP1, IFI27L1, BCL2L15, ATP2A3, SGO2, LCORL, SMC3, CITED2, RAB31, CKAP2L, EMB, RFX2, MS4A3, P4HB, FUT4, RAD51, MIS18A, VRK1, SRGN, ABCA13, POLE2, PLK4, DEFA1B, AZU1, GPR141, AGPAT5, WSB2, DHRS3, PCLAF, FMO3, DACH1, CDCA7, SLPI, DAAM2, DEFA3, UBE2T, ZFYVE16, C4orf46, HNRNPLL, SLC38A1, DUT, CFAP251, PNP, VAT1, RNASEH2C, RPIA, PRPSAP1, MCU, SCD, ANKRD28, SERPINB1, SKA3, ITGA9, TIPIN, CENPN, PTPN7, TROAP, ORAI2, LAIR1, PTGR3, SLC2A5, ATP8B4, WDR76, MIS18BP1, GPR85, FAM107B, ANP32E, GADD45A, AKT1, CHEK1, EDEM3, SLC25A40, RHOU, TTN, DEFA1, CEACAM4, SLC36A4, CENPW, TOPBP1, HELLS, ZNF395, B3GNT5, ACSM3, MCM10, TBL1XR1, PLAC8, SKA1, LRP3, RAD51AP1, DNAJC9, CHI3L1, PAQR4, GNB4, HDAC4, NNMT, PRC1, STOM, RRM1, KIF22, CSE1L, CD82, DNAH11, HAUS2, CENPM, SLC51A, LY75, PHC3, B4GALT5, DYNC2I2, PKN3, GNB1, TMEM52B, GBE1, NUP210, NEDD4L, TESC, OIP5, RPA1, CDK1, GLT1D1, SGO1, GINS2, PGLYRP1, SERPINB10, ZNF280D, ASRGL1

Column: CPR-57-e13591-s007.xlsx-Neutrophil_Ery-marker_genes_of_Neutrophil_Ery
Genes (290): CEACAM1, MS4A4A, STXBP5, TFF3, BCL6, CAB39, SIGLEC14, GP1BB, FHIP1B, PRTN3, TCN1, SLC4A1, MBOAT2, ORM1, BCL2A1, HBG2, PRR9, FCAR, CDCA7L, PGLYRP1, B3GNT8, ITGAM, CA1, CYP4F3, PROK2, RNF38, CEACAM8, ELANE, LCN2, PRSS57, TMEM91, MSRA, NDUFAF6, MEGF9, VNN1, LTF, MMP8, KBTBD6, HBD, IL18R1, DHRS9, TRPM2, NTNG2, TSPAN2, FNDC3B, CD177, CORO2A, ARL4A, PRG2, APMAP, S100P, IL1R2, SMIM1, GLT1D1, ORM2, CNRIP1, AQP9, JDP2, AHSP, GADD45A, KIF1B, FCGR3B, ASAP1, CLEC4D, ANXA3, AREG, TCN2, BTNL8, CEACAM3, VSIG4, KCNJ15, STX3, CYP19A1, CCDC125, SNX18, MCEMP1, HBM, CXCL8, ACP6, RHAG, PECR, PADI2, HLX, DEFA4, SMIM24, CCDC126, IFRD1, WIPI1, MXD1, KLF5, NLRX1, GYPB, PLBD1, ALPL, GPR27, SORT1, DDIT4, SIGLEC5, ZDHHC19, SFXN1, GSN, DRC1, H1-0, PADI4, HBA1, TMEM185B, ASPH, HAL, NCF1, SAP30, PIP4P2, PPP2R5A, SRPK1, NCF4, HBA2, HMGCR, ATP9A, HIP1, TMEM38A, MSL1, VEPH1, PTPN12, RETN, TLCD4, ZNF770, PIKFYVE, PGLYRP4, MMP9, SIRT5, QSOX1, ATG12, B4GALT5, DEFA3, LIN7A, KIDINS220, CSNK1A1L, CXCR1, F5, H2BC5, PHC2, CSGALNACT1, DYSF, ROPN1L, ALOX5AP, CA2, RAB33B, BASP1, RGL4, ARG1, TMEM52B, SPINK2, CR1, IMPA2, HBB, KLHL2, CMTM2, CLEC5A, NCOA2, USP10, MSRB1, ABHD5, EREG, OLR1, ALAS2, PDLIM7, PLXNC1, PAG1, FPR2, FKBP9, STOM, TSPAN16, FKBP5, CSGALNACT2, CPD, CLU, CYSTM1, PTX3, FUT7, H2AC6, CRISP3, HBG1, ADM, CHIT1, KCNH7, MFGE8, MACIR, S100A9, PFKFB2, C3AR1, MYH9, TMCC2, HP, MMP25, CD163, TNFRSF10C, CKAP4, DEFA1, CHI3L1, G0S2, IL18RAP, CA4, GYG1, BRSK1, S100A8, S100A12, XPO7, CXCR4, ATP6V1C1, CPNE3, TRIB1, PGS1, ADGRE3, RNASE1, THBS1, TMEM92, ANKRD22, GYPA, ADAMTS2, CXCL1, TP53I11, TMEM45A, SLC26A6, PPBP, NLRP12, BLM, NUP58, NFIL3, APEX2, REPS2, DNAJC13, GPR141, DNAH11, PYGL, CDA, TNFAIP6, NEO1, CREB5, CITED4, LRG1, FOXP1, DAAM2, ACSS3, MAML3, MANSC1, CPEB4, BMX, ACSL1, KBTBD7, ST6GALNAC3, MAP1LC3A, MINDY1, CLVS1, MOCS1, BCAT1, OLAH, ALCAM, CEACAM21, OLFM4, HIF1A, CEACAM4, SULT1B1, PJA2, IRAK3, QPCT, AGFG1, GPR84, DEFA5, SAMSN1, ECE1, KDM6A, DEFA1B, CLC, AZIN1, FOXO3, PGD, GCA, SLC2A3, LILRA5, CAMP, FLT3, TPST1, SLCO4C1, SLC37A3, ADGRG3, CEBPE, HPR, MMGT1, TSPAN18, MGAM, ATP5MF-PTCD1

Column: CPR-57-e13591-s007.xlsx-Neutrophil_S100-marker_genes_of_Neutrophil_S100
Genes (487): UBR4, MOCS1, MSRA, KLF7, CTBP2, APAF1, CRISP2, MAFG, GFOD2, ACAD8, ITGAM, PDLIM7, AGFG1, RP2, CYSTM1, IL1R2, ERG, MMP9, NUSAP1, VASP, IL18RAP, SPSB2, AZIN1, CORO1C, BLTP1, ALPK1, S100A9, VAMP3, PTPN12, UGCG, SEMA4A, ERO1A, MTMR3, LRG1, C1RL, IRAK3, CXCR1, DNAJC25-GNG10, HMGB2, LCN2, KIF1B, ITGA6, RCHY1, ASPH, CYFIP2, CAPN3, CPEB4, CNN2, HSDL2, CERT1, BASP1, DIP2A, SEC63, AGTPBP1, ARSG, CKAP4, HPR, SIGLEC14, ANXA4, SLC2A3, RRAGC, RHOT1, HMGN2, SIPA1, DEFA1B, QPCT, OSBPL8, AMPD3, NCAPD2, ANKRD22, TFF3, PYGL, S100A8, CDA, EMB, FHIP1B, NLRC4, IL18R1, RPS6KA2, CSGALNACT1, PHC2, MAP1LC3A, FAM177A1, FRAT1, SETD2, BAZ1A, SMIM8, KLF5, GPR37L1, GGTA1, MANSC1, GCA, LBR, GRK6, BCL2A1, VEPH1, ALDH3B1, CEACAM21, HIF1A, ARPC5, BMX, BOD1L1, CHI3L1, ACP6, MNDA, CPNE2, KBTBD6, PGLYRP1, RAB31, CXCR2, ITPRIP, PLSCR1, ABTB1, HP, RRAGD, GPR160, ZDHHC3, CEACAM4, VAT1, MCEMP1, PTPN22, FRAT2, CDKN2D, SLPI, PRICKLE3, EIF2AK2, BTNL8, GYG1, CMTM2, MYH9, FBXO9, PHACTR2, USP10, DRC1, IVNS1ABP, TPM1, SAMSN1, PCMT1, TRIQK, BTBD10, FOXN2, NQO2, APMAP, ANXA1, PADI4, GCNT1, ZNF281, TMEM154, PSTPIP2, AP3S1, CD177, UBE2C, CHIT1, TMEM170B, ZFYVE16, PTTG1, ABCA13, TMEM52B, HTRA3, RIOK3, FLOT1, SLC71A2, COL9A3, SERPINB10, CCPG1, PLBD1, CEACAM1, HLX, RBL2, TMEM91, CR1, CD63, SFXN1, ACTN1, IRS2, ACSS3, JDP2, PADI2, IKZF1, TMEM63A, FCAR, TSPAN2, TALDO1, RTN3, CARD14, NLRC5, ALOX5AP, TRIB1, ACSL1, ORM2, B3GNT8, PIK3AP1, TFDP1, RGL4, MGAM, RAB27A, CD24, BLM, KDM1B, ANO10, DNAJC5, PRR9, VNN1, ACTB, CRISP3, TSPAN18, TP53INP2, SOS2, MINDY2, HSD17B12, TBC1D2B, CXCR4, MAP2K6, LYPLA1, IGF1R, MICAL1, CTSD, SLC27A2, CDC50A, OSCAR, ADD1, FPR2, OR6N1, ANXA3, KDM6B, MMP25, NSUN5, PTPRJ, PIP4P2, PPP2R5A, WIPI1, GAS7, P2RY13, DAAM2, DYSF, KCNJ15, RALGAPA2, CDC20, PPP1R12A, NAPRT, CAB39, IQGAP1, UNC13D, SIGLEC5, H2AC6, PNPLA2, S100A12, RGS14, RNF24, CAMP, VIM, SUN2, FCGR3B, PIK3CG, AGO4, GPI, IL17RA, SORL1, SIRT5, ACOX1, ATP11B, CITED4, MAP3K2, QSOX1, HSPA1A, PRKAA1, TKT, H1-0, FAM47E-STBD1, G6PD, DOCK11, FOXP1, TNFAIP6, RFLNB, S100P, MBOAT2, YWHAH, SNX3, INHBA, LRP10, TASOR, ADD3, TTN, GPAT3, IRF2BP2, PFKFB3, AKTIP, H6PD, LTF, NEO1, GADD45A, INPP1, ARL8A, RAB13, OLR1, HBA2, ABHD5, GNAQ, CYP4F3, TSPO, WNK1, TXN, FOLR3, TRMT6, VCL, GPR84, CXCL1, ARG1, PAG1, LDHA, LTA4H, IGF2R, MSL1, SPINT2, ORAI3, NINJ2, PJA2, CA4, LGALSL, OXER1, FBXW2, CYBB, FAR2, NFIL3, PROK2, CLINT1, OLFM4, MAN2A2, PGLYRP4, ZFTA, FLOT2, SNX18, FGR, ZNF487, H2BC21, SORT1, LASP1, TP53I11, ARFGEF1, NCF4, ZNF770, CPNE3, TMEM71, DACH1, CCND3, IL4R, CLC, ASAP1, GBA1, C5AR1, SLC40A1, DAPK2, LPGAT1, LIMS1, PTBP3, PLP2, LGALS12, TNFRSF10C, SLC16A3, LRRC4, GPR27, CSGALNACT2, SVIL, FURIN, DNAJC13, PIGB, SYNE1, BRI3, CLEC5A, SKAP2, KCNH7, KIF21B, METTL9, TUBA4A, STBD1, CLEC4D, CEACAM8, CEBPE, OTULINL, B4GALT5, CEACAM3, SLK, GALNS, MOSPD3, HK3, MXD1, SVIP, ORM1, PECR, GNAI3, ZDHHC19, HK2, IL18, RGCC, RCOR1, MYO5A, ZRANB1, RETN, NDUFAF6, LPCAT2, G0S2, GSN, CCDC125, EIF4G3, BPI, AGL, ADAM8, HBA1, TM6SF1, MSRB1, STOM, CSNK1A1L, DEFA1, ALOX5, EXOC6, RNF11, SNTB2, AGPAT2, NIN, GYS1, C3AR1, ZNF787, ADGRG3, KIAA0319L, RAE1, GCLM, MMP8, PGS1, DHRS9, SLC26A6, ACTG1, FLVCR1, BST1, DOK3, ENPP4, TP53I3, CAP1, DEFA3, MAP2K3, UNC5A, RASSF2, TIMP2, BCL2L15, ATP11A, MED13L, TMEM92, SULT1B1, FAR1, SLCO4C1, GNG10, MEGF9, HBB, COL17A1, SIRPA, ANP32A, KBTBD7, PRPSAP1, ATP8B4, PLXNC1, MCU, ROPN1L, SEC23A, SUSD3, EHD1, GBE1, LTB4R, NLRX1, BCL6, RBM38, STX3, FAM107B, LNPK, PFKFB2, PGD, MAPK14, TRIOBP, PRAM1, ADSS2, GLT1D1, MACIR, ORAI2, LIN7A, STAT3, ANKS1B, VSTM1, PTX3, TCN1

Column: CPR-57-e13591-s007.xlsx-MP-marker_genes_of_MP
Genes (166): LRRC25, RNF130, TGFBI, HLA-DRB5, CST3, SLC7A7, SLC38A7, CACNA2D4, CFD, MPEG1, TSPAN4, FXYD6, NAAA, AP1S2, CLMN, CDH1, IL15RA, CD300LB, ARHGEF10L, IFI30, IFIT1, ARHGEF40, SIGLEC7, ZNF503, TNFRSF10B, CD300E, IRF5, ADAP2, CD4, CD86, STX12, C1orf54, CYP27A1, SNX30, TNFSF13B, FUOM, JAML, LGALS2, TMED7-TICAM2, ALDH1A1, NT5DC2, NRG1, PABPC3, POU2F2, P2RX7, RBP7, CYP1B1, KYNU, IL13RA1, APLP2, CLEC10A, IFIT3, AHDC1, NRGN, CLEC4A, SPECC1, DHRS4, HLA-DRB1, KLF4, CCNY, IFIT2, MICAL2, HDHD5, PSAP, NEXN, SLC29A3, BEST1, MTMR11, ZDHHC1, TNFSF12-TNFSF13, MAP3K7CL, FUCA1, MORN2, SULT1A4, SLC67A1, PID1, HDAC9, CD1C, CD33, HLA-DMB, NT5C3B, LY86, CTSS, HSPA6, DTX4, PLEKHO1, TMEM176A, PRKACA, RASSF4, KCTD12, HPSE, CD1D, TICAM2, CATSPER1, HNMT, FOS, CD68, OAS1, TNFSF10, CPVL, NLRP3, STAB1, CCR2, TMEM150A, F13A1, TPPP3, OAF, LRP1, CCR1, VCAN, CACNA2D3, IFI44L, CDC42EP1, COMT, EPHB3, TNFRSF8, STAC3, RAB20, ZNF385A, DUSP6, IGSF6, NRROS, EPSTI1, MPZL2, RILP, MS4A6A, DPYSL2, RHOBTB2, PLXNB2, LTBR, CD36, SHTN1, RNASE4, GASK1B, PLXDC2, DUSP3, ICAM1, TMEM176B, SGK1, FOLR2, TNFSF13, CRTAP, KCNQ1, HLA-DRA, SLC8A1, FGL2, CPNE8, CASP1, PLA2G7, RGS2, TNFAIP2, ASGR1, ITGAX, CD14, FOSB, LPAR6, OAS3, TYMP, SERPING1, CD300C, SIGLEC9, IRF8, SLC46A2, LYZ, CLEC7A, SERPINB8

Column: CPR-57-e13591-s007.xlsx-T_cell-marker_genes_of_T_cell
Genes (142): RHOC, CKB, ZAP70, PRF1, HOPX, RALGDS, IL7R, AKR1C3, TCEA3, ESPN, PTPN4, CD96, TBX21, GPR171, OXNAD1, DYRK2, GZMK, PCSK7, CD2, NMT2, CORO1B, MSI2, PRKCH, TNFRSF25, SNURF, HEPACAM, STAT4, XCL1, PRSS23, SPON2, PLEKHF1, SPOCK2, SCT, TESPA1, PYHIN1, GRAP2, S1PR1, DEGS2, FLT3LG, SIT1, TC2N, LCK, LY9, NCOR2, GATA3, CLEC2D, CD28, OPTN, HEPN1, CD3D, ADGRG1, XCL2, LILRA4, CTLA4, IL32, TMEM204, KIR3DL2, IL2RB, CDKN1C, SLFN5, GIMAP5, FCMR, FGFBP2, GNLY, GPR183, FCER1A, KLRC4-KLRK1, PTPRCAP, LAT, ATP8B2, LYPD2, LIME1, KLRC1, ID3, LEF1, LPIN1, CCR7, PLEKHB1, HES4, TCF7, GZMM, TSEN54, TMIGD2, CD3G, NEURL1, PASK, DENND4C, CD8A, SIRPG, SLAMF6, RETREG1, CD7, FCGR3A, GPR18, TBC1D31, SH2D1B, KLRD1, MATK, KLRB1, PCED1B, KLRF1, GZMA, PRR5L, GZMB, CTSW, EVL, PRKCQ, KLRK1, KLRG1, CD5, PLD4, SAMD3, C1QB, CD6, SH2D1A, CD8B, GIMAP1-GIMAP5, FCRL6, C1QA, C12orf75, MS4A1, PDCD2L, PVRIG, MAL, FBLN5, CD247, GBP4, CENATAC, SKAP1, GBP1, TIGIT, LBH, BIN1, IL12RB1, S1PR5, CCL4, MYOM2, LAIR2, KLRC2, CD3E, KLRC3, P2RY10

Column: CPR-57-e13591-s007.xlsx-NK_cell-marker_genes_of_NK_cell
Genes (112): NMT2, PLCG1, TBX21, MS4A2, CD52, ID3, SAMD3, DRC2, SUPT3H, CAMK4, XCL2, JADE2, ARL4C, GATA2, FCRLA, BANK1, SPIB, SCML4, IL7R, GNLY, RGPD1, CD160, GZMK, CTLA4, CD5, GZMB, KLRC4-KLRK1, TRAF1, TSHZ2, TMEM204, TNFRSF13C, PYHIN1, RPS12, FLT3LG, LYPD2, IGIP, FGFBP2, GZMM, CD247, MYOM2, FCRL6, TIGIT, CD7, DPP4, CD3D, RNF157, CD3E, BCL11B, SLC5A10, GPR18, GATA3, HLA-DQA2, IL32, ATP8B2, P2RY10, PAX5, MAF, OR2H2, KLRB1, XCL1, OSBPL3, FCER2, NCOR2, CD79A, CD40LG, BCL9L, KLRF1, IGLL5, MS4A1, GRAP, HLA-DOB, CORO1B, PASK, RALGDS, RPS29, TRABD2A, LAIR2, GPR183, PRF1, ISYNA1, SH2D1A, KLRK1, FCMR, PRR5L, CCL5, RPL30, PVRIG, TNFRSF4, ZNF827, GZMA, RPL34, SPOCK2, DENND4C, PTPN4, ENO2, AHDC1, KLRD1, PTPRCAP, IKZF3, APOOL, VPREB3, HIVEP2, ZAP70, PRR5, STAT4, CD2, CD8A, CXCR3, GZMH, MATK, IL2RB, CRIP2

Column: CPR-57-e13591-s007.xlsx-Plasma_cell_1-marker_genes_of_Plasma_cell_1
Genes (151): SEC61G, POU2AF1, SELENOK, AQP3, DNAJC15, PPIB, ATP6V1C2, TMED10, CD79A, KDELR2, GNL3, LMAN2, C12orf75, CPNE5, ARF4, CRELD2, RRM2, HSH2D, NDUFA7, P4HB, TNFRSF17, SPCS3, BMP6, PSMA3, GREM1, ATP5MC1, B4GALT3, DCPS, DERL2, TRAM1, CCDC167, XBP1, UAP1, CD59, TENT5C, PDLIM1, NPIPA2, SRPRB, MZB1, SEC11C, FKBP2, APOBEC3C, NME1, CYCS, ABCB9, UFM1, EIF5AL1, HSP90B1, CALR, PLAAT2, RPN2, ENAM, TPD52, LMAN1, PRDX2, SNX22, TMED9, YIF1A, HM13, HERPUD1, SRM, CNPY2, ITM2C, SPCS2, SLAMF7, ERGIC2, PRMT1, DERL3, UBE2J1, TAPBPL, PLPP5, BOLA2B, ZBP1, ISG20, COPE, NME2, PDIA3, FGF23, TXNDC11, SLC35B1, SAR1B, DERL1, CD27, SUB1, TMED2, PSMA5, TXNDC5, LRRC59, NDUFV2, DAD1, PIM2, SELENOS, MANF, DDOST, TMT1A, ERLEC1, TMEM258, SMARCB1, CD320, CDK2AP2, CISD2, DNAJB11, ALG5, SSR4, RAN, SEC61B, PPP1R14A, TNFRSF13B, SDF2L1, SSR3, SSR1, SEC13, CD38, CCND2, NME1-NME2, FKBP11, STT3A, BLNK, CLMB, PDIA6, PEBP1, RPN1, ATP5F1A, OSTC, MMACHC, UQCRH, PSMB6, SAR1A, PRDX4, COPZ1, MIF, PREB, EAF2, FDX1, MEI1, ATP5MC3, JCHAIN, HSPA5, MYDGF, SLC25A4, PDIA4, PRDX1, RPLP0, PPA1, CHAC2, SSR2, RABAC1, ABHD1, GNG7, SPCS1, CCDC32

Column: CPR-57-e13591-s007.xlsx-Plasma_cell_2-marker_genes_of_Plasma_cell_2
Genes (85): SNX22, ITM2C, PIM2, TMEM258, NME1, CRELD2, HERPUD1, SSR3, IGLL5, BOLA2B, LMAN1, MIF, CD59, STT3A, GMPPB, FGF23, CD79A, ERH, COPE, SEC61B, SEC61G, FKBP2, CCND2, ATP5MC1, NDUFV2, TMED2, ATP6V1C2, MZB1, SDF2L1, CDK2AP2, TNFRSF17, RAN, ISG20, RABAC1, DDOST, DERL3, TXNDC5, SSPN, MYDGF, SMARCB1, CD38, SEC11C, RPLP0, SPCS1, SPCS3, ERLEC1, CNPY2, ALG5, PDIA3, PLPP5, PPIB, PDIA4, OSTC, GNG7, SSR4, SSR2, FKBP11, JCHAIN, XBP1, RPN2, DNAJB11, MANF, SELENOK, SELENOS, UBE2J1, TXNDC11, PDIA6, PEBP1, EIF5AL1, KDELR2, TPD52, HSPA5, CD27, UFM1, EAF2, TMED10, CALR, PRDX4, HSP90B1, SUB1, ENAM, SPCS2, PLAAT2, LMAN2, BMP6

Column: CPR-57-e13591-s007.xlsx-Plasma_cell_3-marker_genes_of_Plasma_cell_3
Genes (15): MYDGF, FGF23, SUB1, SNX22, SDF2L1, HSP90B1, PPIB, IGLL5, FKBP11, ISG20, TNFRSF17, JCHAIN, SEC11C, MZB1, ITM2C

Column: CPR-57-e13591-s003.xlsx-group0-marker_genes_of_group0_in_neutrophils
Genes (135): MOCS1, FKBP5, FCGR3B, H2AC18, SMAP2, H1-2, USP10, CD22, CA4, JCHAIN, CLVS1, PHC2, BRSK1, IFRD1, ATG12, VPREB3, BCL6, CD177, CCL3, PTGS2, VSIG4, DUSP1, TNFAIP6, HBB, HBA2, IL1R2, MACIR, PRG2, HBQ1, CD19, MYOM2, RHAG, CR1, MMP25, CA2, PTPRN2, DAAM2, LIME1, ADAM8, FADS3, SELL, TSPAN16, CLEC4E, BCL2L1, FGD3, STRADB, IFITM2, RBM47, GYPA, CD79B, IGLL5, SIRT5, ACSL1, TDRD9, CD69, S100A12, HMBS, NFIL3, KBTBD7, BPGM, FOS, SELENBP1, SULT1B1, CPD, APEX2, TNFRSF13C, NEO1, TPST1, AQP9, IQSEC1, PRR9, CAB39, CXCR1, NAMPT, HBA1, RIPOR2, SLC4A1, GYPB, CA1, SMIM1, NLRP12, MGAM, PFKFB2, MANSC1, TNFRSF17, ANK1, PGS1, ADAMTS2, ALAS2, EPB42, PGLYRP4, R3HDM4, IL18R1, P2RX5, HBM, GIPR, AHSP, HBG2, ASPH, HSPB1, LILRA6, KLF1, H2AC6, TMCC2, ALPL, MS4A1, CXCR4, CD79A, VNN1, FPR2, DHRS9, MAP3K3, SLC2A1, RGS2, CXCL8, VNN2, PPP1R12C, UBE2H, TRIB1, PAG1, OLAH, DERL3, PTAR1, MMP9, G0S2, H2BC5, BMX, MZB1, SLC2A3, FCMR, HBD, H2AC19, PRDX2, MFGE8, KIAA0040

Column: CPR-57-e13591-s003.xlsx-group1-marker_genes_of_group1_in_neutrophils
Genes (35): ENPP4, LTF, CKAP4, CSNK1A1L, ORM2, TFF3, OLR1, ORM1, HP, ANKRD22, MMP8, CRISP3, LCN2, CD177, CLC, RPS6KA2, PGLYRP1, BCL2L15, TCN1, CHI3L1, PTX3, ARG1, CAMP, ATP11A, SYNE1, PADI4, OR6N1, TMEM52B, SUSD3, RETN, GPR84, ACP6, CEACAM1, PI3, FLVCR1

Column: CPR-57-e13591-s003.xlsx-group2-marker_genes_of_group2_in_neutrophils
Genes (104): IFI6, CD4, FBP1, SAMHD1, ZNF385A, HLA-DPA1, PEPD, NRGN, CCR2, FXYD6, IRF8, MED11, EIF1AY, SIGLEC7, DNASE2, PLBD2, HLA-DMB, TGFBI, HLA-DPB1, TMEM176B, LILRA1, CD68, C1QB, MAFB, LRP1, HMOX1, SLC2A6, F13A1, TNFAIP2, HLA-DRB5, S100A10, SERPINB8, HLA-DMA, CX3CR1, ADAP2, NAAA, CD74, IFIT3, HLA-DRA, SLC7A7, CST3, LILRB4, C9orf72, LGALS2, HPSE, CCL3, CLEC7A, CTSS, CD86, SIDT2, LAP3, RABGAP1L, LY96, CD300E, MEF2C, HNMT, HLA-DQA1, MPEG1, CD1D, TPM4, CCL3L1, HLA-DRB1, LGALS9, CTSL, VCAN, HAVCR2, CSF1R, CPVL, TIMP1, GBP4, ASGR2, GBP1, IFI44L, LILRB1, KYNU, LY86, CD36, CD14, POU2F2, RPS4Y1, IFI30, PF4, IL27RA, ASGR1, DTX4, MS4A6A, FGD2, PPBP, GIMAP4, DBNDD2, ADA2, OAS1, EPSTI1, TYMP, CXCL16, LPAR6, RHOC, GBP2, MS4A7, AHNAK, NEXN, CDH1, CATSPER1, THBS1

Column: CPR-57-e13591-s003.xlsx-group3-marker_genes_of_group3_in_neutrophils
Genes (220): SUCNR1, DUT, FAM162A, NCOA7, SUZ12, NAA80, CCNA2, SLC43A3, CCNE2, AZU1, TIPIN, PTPN7, CITED2, AIG1, EDEM1, SLC2A5, TENT5A, BRI3BP, CDK1, NSD2, SP100, ZDHHC13, CXCL14, LAIR1, CTSG, MCM2, H2AX, SLC44A1, DEFA5, C4orf46, ATP8B4, PCLAF, LNPEP, CLEC11A, FAM149B1, TOP2B, ASRGL1, MYB, NBPF1, MSRB3, GFOD1, NUP210, PTBP1, CCDC34, TPGS2, UNC119B, ZWINT, PAQR4, ILF3, NEDD4L, BEX1, DIS3L, LIG1, TK1, POLE, CDCA5, ANKRD11, TMEM106C, CPSF7, KBTBD11, DOC2B, THBS4, FSTL3, B3GNT5, MCM4, FEN1, CD59, MCM7, PCOLCE2, PIWIL4, APP, GDPGP1, E2F8, RAD51AP1, VAT1, MCM5, SCD, ENOSF1, BAP1, PRTN3, SENP7, MGST1, PPIF, PCNA, DEFA1B, ZNF302, CACNA1A, GRK2, CENPK, DYNLT5, SLC2A4, SLC38A1, RRM2, AHCY, EFNA2, MCM6, COL17A1, ACSM3, GINS2, NPRL2, DEFA4, KANSL3, ASF1B, SSRP1, ANLN, ZDHHC24, TACSTD2, MKI67, CENPM, CD82, RNASE2, CHEK1, PKMYT1, BUB1B, SPN, SLC28A3, CENPN, CFAP251, NUCB2, TTC14, MYBL2, SLC36A4, AMPD3, IFI27L1, CHD7, FUT4, NCAPD3, DNAJC9, NASP, NCBP3, CIT, ATAD2, TMC8, SRGN, CDK2AP1, CDCA4, WDR76, SLFN13, ZNF395, HYAL3, TESMIN, NECTIN1, EAF2, OSGEP, DNAH11, RPA1, ATPSCKMT, PKP2, ARMH1, RCC2, TENT5C, RLIG1, NNMT, ELANE, ATP8A1, COL6A3, HDGF, FMO3, DDB2, SYNGR1, PDZD8, ZNF423, LRR1, NHLRC3, PRRT4, ORC6, CDK2, FANCI, LMNB1, CCDC14, AGPAT5, CBX5, DEFA1, MS4A3, MPO, MCU, SLC75A1, MGLL, P4HB, EPN2, TBC1D15, ANP32E, HMGA2, SLPI, BRCA2, TYMS, IFRD2, CDCA7L, BCL2L11, RAB13, CEACAM6, RRM1, OSBPL1A, RGCC, TM7SF3, HNRNPAB, ANKRD28, SNX32, GFI1, CYBRD1, RNASE3, ERLIN1, DHRS3, BPI, RHOU, ENTPD7, SLC15A4, ALAS1, FEM1A, CDC45, BRD8, DEFA3, MAFF, TRMT5, MLC1, PNP, CENPU, ZNF121, RNASEH2C, ATP23

Column: CPR-57-e13591-s003.xlsx-group4-marker_genes_of_group4_in_neutrophils
Genes (24): TCF7, OCIAD2, KLRF1, PPBP, FGFBP2, KLRC4-KLRK1, LCK, KLRK1, ARL4C, CCL5, CCR7, CD2, CTSW, PCNX2, PTGDS, CD247, KLRD1, RPS4Y1, SPON2, EIF1AY, GZMB, CLIC3, GZMH, GNLY

Column: CPR-57-e13591-s003.xlsx-group5-marker_genes_of_group5_in_neutrophils
Genes (43): FAM111A, DEFA1, PCLAF, SLPI, SMC4, H2AZ2, PCNA, CLSPN, TRMT5, STMN1, FEN1, RETN, THSD8, DUT, SKA2, ABCA13, DEFA1B, MS4A3, HMGN2, TYMS, DNAJC9, ASF1B, GGH, CEACAM8, INHBA, UBE2C, TUBB, CEACAM6, CD24, BCL2L11, RRM2, TUBA1B, DEFA3, NSUN5, FAM149B1, TK1, VRK1, RNASEH2A, ENOSF1, NUSAP1, TMEM106C, CDK1, CDCA3

Column: CPR-57-e13591-s003.xlsx-group6-marker_genes_of_group6_in_neutrophils
Genes (61): CLEC11A, CEACAM6, IGFBP7, MIF, RAN, DDOST, AIG1, ERLIN1, P4HB, PRSS57, SSR4, RNASE3, TIMM13, SNX22, ELANE, SRGN, RPAIN, MGST1, HSP90B1, MPO, RPN2, KRTCAP2, POLR2B, PRTN3, DEFA4, PTBP1, LRRC75A, RNASEH2C, CST7, RNASE2, PPIB, CALR, MYDGF, RNASEH2B, EEF1B2, CTSG, CTSC, CAT, SMIM24, EEF1G, SERPINB1, RPS2, VAMP8, RPLP0, LYST, LDHB, NUCB2, PDIA3, PEBP1, PDIA6, ATP6V1C2, FKBP2, AZU1, APEX1, HSPA5, TM7SF3, PYURF, GSTP1, MS4A3, SDF2L1, CD82

Column: CPR-57-e13591-s002.xlsx-HAGC-DEGs_of_T_cell_HAGC_vs_the_rest_of_group
Genes (15): SMIM24, PRR9, HBA1, CD177, IGLL1, MMP9, TFF3, PGLYRP1, MMP8, PRTN3, HBA2, CNRIP1, HBD, CYTL1, HBB

Column: CPR-57-e13591-s005.xlsx-Sheet1-UP
Genes (232): HP, CEACAM3, ERG, ITGA9, HBG2, HPR, BMP2, OLFM4, INHBA, FAM20A, RSPO2, TRIB1, PTH2R, ANXA3, TMEM92, IL1R2, DZIP1L, FIGN, DAAM2, CTSE, FHDC1, LRG1, PRDM5, PKMYT1, MGAM2, ALAS2, CLEC5A, KIF18B, DACH1, MGAM, SLC28A3, TACSTD2, PCLAF, HBA2, DYNLT5, PADI4, SLPI, AOC1, RNASE3, SUCNR1, OLR1, HBB, VSIG4, KLF1, CA1, LYVE1, CDK1, MS4A4A, SPATC1, CD177, CXCL1, CRISP3, CACNA1E, INAVA, SLC4A1, CHIT1, SOCS3, CAVIN1, CNTNAP3, H1-0, SLC22A31, LRRC4, UGCG, CKAP2L, ELANE, CCNB2, STAB2, CITED4, EDNRB, EGR1, IL33R, HTRA3, SPTA1, MBOAT2, G0S2, AZU1, CAMP, MLNR, TROAP, LPO, LTF, SHROOM4, EPCAM, EREG, SEMA6B, MPO, BCL2L15, MCEMP1, CYP4F3, OR6N1, MSRB3, BPI, TMEM52B, GALNT14, CD24, DEPDC1, ARNT2, SPP1, CA4, TMT1B, MYL4, HSPA4L, ANLN, NEIL3, CEACAM8, PLIN5, GLDN, ADM, CTSG, PRRT4, CLDN18, HBG1, TARM1, RNASE1, DIAPH3, GJB6, SLC26A8, ARG1, ARFGEF3, DEFA4, KAZN, ORM1, SPC25, ICA1, HEPACAM2, CHI3L1, CEBPE, AFF2, KRT8, SMIM22, VSTM4, APOE, KCNH7, IQGAP3, MMP8, RAB3IL1, BMX, ESPL1, TNFAIP6, TLCD4, HTRA4, FERMT1, ARHGEF17, SIGLEC14, ATP2C2, CYSTM1, CYP19A1, CEACAM6, STBD1, CDCA5, FGF13, GADD45A, FCAR, SLC51A, S100A9, DYSF, CXCL6, ENTPD2, PLAU, SPNS2, MMP27, PCOLCE2, RNASE2, C1QC, ALPL, S100P, CXCL8, TCN1, ANTXRL, PTGES, ADAMTS3, NOS1AP, TK1, KLF5, PGLYRP1, RHCE, LVRN, HJURP, C1orf226, DSP, COL17A1, ITGA7, E2F8, RETN, GPR84, BEX1, BEND7, SLC27A2, TFF3, FOSL1, PAQR5, VNN1, OR6K3, BTNL8, ZDHHC19, LCN2, TRPM6, SERPINB10, AQP1, KRT23, MANSC1, CEACAM5, SELENBP1, KREMEN1, EPB42, PTGFR, ANKRD22, S100A12, S100A8, CSNK1A1L, PCSK9, TNNT1, KIF20A, HBA1, KCNK5, SMIM24, SCUBE1, CEACAM1, RAB13, GSTM1, ADGRG3, ABCA13, APOC1, CENPA, TSPAN8, DHRS9, PTX3, GADD45G, MS4A3, LRRN1, MMP9, STOX2

Column: CPR-57-e13591-s005.xlsx-Sheet1-DOWN
Genes (16): COL4A3, SCN4A, DSC1, NRCAM, LCN8, LRRN3, NOG, COL13A1, FSIP2, AJAP1, AK5, SSPN, OLFM2, DBNDD1, ZNF860, LCN10
